Source: Rummagene, which extracts columns of genes from supplementary tables. Genes are given as human symbols even where the study used another organism, and not in the table's order.

Genes (48): PPFIBP1, ZNF207, SEC61A1, NFKBIA, PIK3R3, TBP, HIGD1A, PLSCR1, NAA25, HEATR5B, MYC, TMEM167A, MAP2K1, PIK3CD, CAV2, CHD6, RHOA, CIBAR1, PIK3R1, DNAJA2, RPS5, BMPR2, GNA13, CAV1, AP3S1, PIK3CA, HMGCS1, GAPDH, DYNC2H1, SGO2, COPZ1, KRAS, PIK3CB, PSMC5, TRNT1, MAP2K2, MAPK1, SCD, GMFB, RAF1, HRAS, SOS1, GNL3L, PHACTR4, SOS2, LRRCC1, NRAS, UBQLN1
Column: Table1.docx-0-Genes

Paper: PMC12511054
